Source: Rummagene, which extracts columns of genes from supplementary tables. Genes are given as human symbols even where the study used another organism, and not in the table's order.

Genes (7): FOXP3, HPGD, CTLA4, IKZF2, TNFRSF9, GZMB, IRF4
Column: supp_gkr444_Table_S1_Activation_specific_genesets.xlsx-T_cell_marker-Symbol
Caption: Supplementary Data

Genes (1705): ATOSA, TFB2M, ERAP1, NFKB2, CD37, MMD, TTF2, FRAT2, FXR2, CSNK1E, AHCYL1, ERAP2, SAMD9L, STMN3, NARS2, ORC3, GOLM2, TMEM106B, DESI1, GTF2H2, LIMK2, MADD, UPF1, ID3, RNF25, TAF4, ANXA4, ESRP2, ZNF335, DHX38, SMAD7, RTL9, INPPL1, LRRC8A, MECP2, ERICH1, MSH3, ATG4C, SRCAP, POM121, RORA, LCP1, STAT1, PAK1IP1, TBC1D4, MAN1B1, WDR7, SYTL3, STARD3, PDIA4, LIPA, DDX60, IL15RA, KLHL2, DUSP5, HIRIP3, MAN2C1, FBXO34, DENND4C, DEAF1, PHF20, TES, SNX11, ZBTB18, GLIPR1, ZNF687, DAGLB, FAM114A2, PDCD2, PDCD4, STAM, AMBRA1, RAB35, KLHDC3, RAP1GDS1, PSMA5, ADK, SH2D1A, SIRT7, CDK5R1, ATP11C, HDHD2, PGM2, PCIF1, OSTM1, LMBR1L, CNN2, PCK2, LIME1, CD226, ZNF701, SEMA4C, HSPD1, EGR2, EEIG2, AGL, TARS1, ARHGEF1, LIPT1, TMEM43, IDI1, FDFT1, MAL, HMGCS1, RBM6, ABHD15, CD84, DNAJC10, PDLIM5, LARS1, CREB1, NAA60, HSPBP1, JUND, TRIM21, TMEM14C, DARS1, PIN1, GPR171, RALGDS, R3HDM1, C2CD2L, JMJD6, RNF19B, VWA8, FBXL6, MFSD1, CHM, MAN1A1, TXN, CEP78, GFI1, LMNA, CBX6, CHMP7, MTIF2, VBP1, CPOX, ENOPH1, CBR4, HERC1, ZDHHC13, IDH1, GDPD5, PIK3IP1, LEMD2, KLHL21, SAMD9, UBE2F, TTC7A, MRPL11, MTX2, NFKBIB, OTUD6B, BRD4, APOL2, CAMK2D, GRK6, MRPL3, ZDHHC7, KRR1, OSBPL8, TRIM28, TSSC4, NEK1, MRPS34, TBC1D1, GLIPR2, TRIM62, NXT2, NETO2, ACAT1, VPS13C, PPP1R16B, TBCA, PER1, CKAP4, GMIP, MED15, SLC25A20, INSIG1, TAMALIN, SCAF1, RUVBL1, WEE1, DTX3L, CISD1, EPSTI1, HAGH, RPS19, LMBRD2, GAK, CIRBP, VPS50, DGCR2, ZNF212, MRPS33, TAP2, CCAR2, SLC39A10, STAP1, GPR132, MYO9A, NDUFAF4, GMEB2, RSRC1, KLF16, GLUD2, TRIM69, TRIM22, MED26, GPALPP1, ZNF638, TMEM115, SAFB2, SPATA2, TOLLIP, SLC9A8, CASD1, PXN, HRAS, MRPL35, COMMD8, BBS10, POLR3E, B4GALT3, PNMA1, MLH1, XPC, DYRK1B, TUBB4B, HDAC5, OXCT1, AHRR, SRI, FUT8, CBFB, RAD50, TYMP, CXCR5, PIEZO1, S1PR1, BPGM, FAM110A, HSD17B4, CSRNP1, MFNG, PLEKHF1, NPC2, CLPTM1, KCNN4, MBP, WDR91, PDIA6, SKIL, N4BP1, PPDPF, TRADD, SNTB1, IKZF5, IRF2, SIRAL2, USP11, HGS, TFDP1, RECK, MRPL24, TNK2, SHMT2, METTL1, MYADM, SPG21, CYP4V2, OSTF1, ASB6, ARIH1, L3MBTL3, EXOC6, MXD4, XRCC1, ACOT7, ABCF1, SMC2, TAF1C, ATIC, S100A11, LZTS3, ABHD3, WDSUB1, SRSF1, IFI44L, FXYD5, MYL12A, ASCC3, ARAF, WDR89, ICOS, TGDS, RELA, GTPBP1, PUS3, SDHD, MAP1S, CLIP1, POLRMT, CDKN1A, LAMTOR3, SERTAD2, TIMM22, SYVN1, PUM3, TMEM14A, IPPK, PQBP1, HDDC2, ATP5F1E, GABARAPL1, REXO4, TGFB1, B4GALT1, BIRC2, CD274, RASA3, TMEM140, FBXO32, CLC, RHBDD1, DDA1, ACIN1, NLRP1, TBCK, KRT10, SERTAD1, MINPP1, CRIP2, H1-2, CSNK1G2, ATP1A1, CHAC2, TMUB1, FRYL, SRFBP1, NR1D1, DYNC1H1, CNDP2, AKR1A1, SYNJ2BP, FTH1, ETFA, MPHOSPH6, RPL39L, ABCD2, CCL20, NUDCD1, VPS41, GLUD1, PLPBP, SLC12A7, SUSD3, GTF2H2C_2, GIGYF1, ZNF226, GSE1, SIGIRR, DBP, SLC35H1, JRKL, TNFRSF25, KLF2, AKNA, ANKRD28, DNTTIP1, CMC1, TNFAIP3, LAMP2, MSMO1, PRPSAP2, YPEL5, ADPRS, ZEB1, MSH5, YPEL3, DECR1, DUSP10, GSPT2, LYAR, LRCH4, NFYB, FMNL1, OAS1, PDE7A, APBA2, IFI35, JAZF1, ZBTB17, TENT4A, FHIP1B, SGSH, NSUN5, EME2, BRAF, UBQLN2, BTN3A2, TBC1D25, UGDH, HMGN3, SAP30BP, TMEM184B, RDH11, ECE1, PDCD5, YPEL2, NARS1, IFI6, NSMCE4A, CRY2, CRYZ, ZFP82, CD5, MBD6, EPHA4, TAGLN2, CLEC2B, ATP2B1, ISM1, FOSL2, LPAR2, SH2B3, PNPT1, UBC, DOK2, PIGN, PTOV1, TSPAN18, WDR48, TIPE1, DUSP14, PDCD2L, TBC1D10B, NPRL2, STRBP, RABEP2, PHLDA1, IFT20, ZNF234, TLE5, CWC27, OSBPL3, CLASRP, VPS54, DNAJC24, AIP, APEX2, VIPR1, ID2, SH2D3C, RALB, PRMT3, DBNL, ELMOD2, NHLRC2, DDX10, FAM53C, GPR155, EFHD2, HLTF, ARID5B, CLIC4, POLDIP3, ZSCAN26, ERN1, SLC39A14, FDPS, METTL8, MAT2B, HEXB, CENPK, DUS3L, NDRG1, LIN37, NDUFB3, HADH, PHC2, ARL16, AGPAT5, HCAR1, CXCR3, MAP1LC3B2, TMEM222, ATXN1, PANK4, RPS15, GGCT, BIN1, PARP9, ANKRD13D, ST6GAL1, FAM107B, TECR, ARHGAP45, CDK9, GBP2, RPL18, ABCA1, FBXO4, METTL4, MPHOSPH9, UBN1, LMNB2, ORAI1, LYPLAL1, ROCK2, EPRS1, GTPBP10, CCR7, TRIM41, BYSL, SLC46A3, TNFRSF1A, SNAPC3, DHRS3, KRIT1, TMBIM1, SLC75A1, HYCC2, C1QBP, GUF1, KCTD18, NUBP2, MRPS31, IRF2BP1, GET3, ITPKC, CD2BP2, SNRNP70, XPOT, THAP7, CRTC2, BCL2L1, STAU2, ARHGAP4, ARL4A, USO1, ORAI2, RASAL3, RELB, EPHX2, TSPAN31, BIN3, PTPRCAP, NUDT9, DCK, POFUT2, S100A10, CRIP1, ANAPC2, IER5, RHOF, RHOT1, SMS, TNFRSF1B, SLC25A36, JAM3, SRRT, SSBP4, GBP7, LIMA1, SLC9D1, SOS1, PLAC8, TRAFD1, CERS6, PLCD1, CDK4, DACT1, TFB1M, SLC25A26, PAICS, RXYLT1, POR, ACD, ZNF761, KCTD5, ARHGEF2, CARD16, MZT2B, SAP30, RMDN1, SQLE, NME3, FURIN, MRPL38, VCL, EIF1AY, GLRX3, RETREG3, RNFT1, IL11RA, HSD17B12, P2RX7, LTA4H, LPCAT3, TPP1, TTC32, LMNB1, TPPP, DHCR24, PWWP2B, BOLA3, PHF6, LINS1, ZNF181, DSE, RIOX2, C1GALT1C1, BZW2, ACVR1, TCEAL8, SRRM2, FIG4, DGKZ, ZNF439, PIGK, ZNF598, PYROXD1, KIF22, GATA3, STX17, ENOX2, KLC2, SLC2A4RG, TLE3, SGF29, CHMP5, S1PR4, SETDB2, CCPG1, EGLN2, SKI, TIPIN, NFIL3, GRK2, RNASEH2B, PITPNM1, FHOD1, NT5DC1, CHKA, PHRF1, PPP3CB, ME2, TOMM6, RAVER1, LDB1, TIMM17B, TMEM63B, TNIP2, OAS2, CXCL9, EEF2, ICAM1, RASSF7, GTF2F1, UPP1, BAG3, SOCS1, ABCA5, HNRNPUL1, BCL2L13, KLF7, MRPS2, LDLR, WDFY2, ACSL5, MTHFD2, CYTH4, NHLRC3, DENND4A, CENPC, BATF3, DROSHA, ST8SIA1, GBP5, TOB1, LDLRAP1, BTLA, AARS1, PIGW, TSSK3, SNX5, ZNF581, LGMN, SRBD1, FBLN7, IL2RA, SLC25A33, TRIM39, LRPAP1, RSU1, CD44, XPO1, NCOA3, ZFYVE27, MAP7D1, CNIH2, TBC1D10C, HERC4, CD6, SLAMF6, PIBF1, PLCL1, ZDHHC18, HPS3, TMPO, ABLIM1, SIDT2, ALG6, NUMA1, DARS2, RPL22L1, SLC66A3, BAZ2A, UBLCP1, RNPEPL1, PAM, EIF2S2, DCTN6, ARHGAP9, ARRB2, SAFB, NLK, GPR137, FAM53B, ELL, SRSF7, ZNF592, NR1H2, PHF23, TM7SF3, TSEN15, TMEM87B, SLC25A19, KDM5C, MEPCE, FBXO5, HOXB2, PPA2, MTMR2, WDR12, SUPT6H, APBB1, EBAG9, CNN3, FCHSD2, TRAF3, PMEPA1, WWC3, DHCR7, ZBTB4, ERP27, PGM2L1, AIM2, TLE4, LIG4, MBNL2, RAB6A, CCR6, MAZ, MAFK, TSC22D3, SMPD2, DNAJC5, TNIP1, ARRDC1, USF1, MTMR14, NDUFB5, MCM7, PINK1, CSNK1D, IFI16, ELOF1, DCUN1D5, KRT1, PDCL3, PRDX3, XAF1, FZR1, SETD1B, SCD, TRIM14, GTF3C6, PIK3R5, BRMS1, ARV1, CPNE3, RNGTT, TFCP2, MYLIP, SELPLG, SNX16, MLLT3, SLC39A13, PSMA2, GLO1, INTS7, DOCK11, LSR, BRIX1, LGALS1, IL22, FBXW5, ATP6V0D1, NIF3L1, UNC119, SH3GL1, GTF2H5, WARS1, ECHDC1, RIDA, PRKCQ, AP3M1, CHD2, CLTB, STX1A, STK40, OMA1, FOS, ACTR3, REXO1, AGO2, PIK3CA, ST6GALNAC1, POLD2, HERC6, PNO1, CD69, CXXC1, PRKCD, EEF1D, SLC25A44, ORMDL2, SMARCAD1, MGAT4B, ACTN1, ABCE1, DYNC1I2, HMGCR, SUPT5H, RANBP3, QTRT1, CCL22, CORO1A, MARK2, SIVA1, KDM6B, STING1, ACTL6A, SRXN1, PLSCR3, ZNF160, PPP6R1, MAD2L1, USP36, RUNX1, LSP1, MUTYH, EEIG1, UEVLD, BRCC3, UNC13D, APBA3, SYNE2, INO80B, TICAM1, CDKN2D, RNF144A, MED14, C2CD5, MAPRE3, CTNNAL1, CERK, PSMA3, RASA1, ATXN10, LFNG, TUBE1, TBX21, BCKDHA, ZNF75A, MITD1, PIM1, ZNF200, RNF126, VIM, SGK1, ARHGAP31, NFE2L3, JUNB, BSDC1, PEX16, PMS1, SEH1L, MRPL48, IQSEC1, RHBDD2, SGTA, TMBIM4, RAD51C, CCDC107, TMC6, DHRS4, STK17A, DNM2, THAP4, DLG1, ADRM1, CISH, HEG1, ARID5A, FARSB, EHBP1L1, MAST3, PSME2, ARL5A, RBM4, CDKAL1, RIN3, ECSIT, PREX1, SNX14, ZMYND11, EGR3, PIP4K2B, OASL, ATG9A, FAM153A, SPCS2, STK35, PSAT1, MAP3K14, GNG2, AVEN, TMEM175, SENP7, BTN3A3, SNX25, ARID3B, CRLS1, PIM3, LYRM7, HIGD1A, FAM117A, DAPK3, GUK1, ARHGAP25, HPCAL4, SH3BGRL, AP2B1, P2RY10, SLFN12L, POLR3GL, GART, BRD3, SMPD1, MSH2, PLEC, CYSLTR1, SPOCK2, ZC3H12D, RPL18A, FLNA, PSTPIP1, SLCO3A1, SRSF3, LY75, DDX60L, SUN2, CHCHD3, ENO1, CCDC90B, JAK2, CRY1, UBE2V2, MEF2D, IP6K1, LYSMD2, TCF25, SPSB3, NUDT16L1, EHD1, BICDL1, CTSC, PSME1, MED22, CYTH3, CENPQ, RBM45, SGSM2, TMEM208, NR1D2, IL17RA, VPS8, FAM111A, TMTC4, CYB5R3, RANBP1, MYO1C, TM2D3, SACS, SMARCAL1, IL32, LPAR6, PERP, TSEN54, IPO8, YJU2B, RBM42, TSPAN2, ARMCX5, RANGAP1, TRIM8, FGD3, ATG13, CYTH2, CIB1, SDHAF3, IFIT3, SYTL2, CGGBP1, F5, CD81, DNAJC19, ARRDC2, ZMYM1, EXOSC8, SLC35C1, RCE1, HOPX, RCN1, NDRG2, PHF12, MAP3K3, INPP4B, MAPKAPK3, FHIP2B, TIGIT, NOSIP, GRK5, ATP6V0C, LYRM1, ATP5MC1, TRNT1, COQ5, FKBP8, STAG1, NCAPH2, LAMP3, DNAJC13, NUP37, B3GALT2, PLEKHM2, MAP2K7, PMAIP1, BCL9L, BTBD2, FRMD4B, COX15, NAGPA, ZMYM4, SLC66A2, IRS2, MAPKAP1, RPL28, IL6R, FAM193B, RRP15, RGS14, KLHL18, AFDN, CAD, SSNA1, TNFSF13B, AGA, APOL1, IKZF1, GALNT7, DAAM1, DCAF15, MRPL58, THG1L, GBP3, GIPC1, RWDD3, ZNF574, MACO1, MAF, MRM3, IFI44, SIPA1, AASDHPPT, CD200R1, ZNF395, MAK16, DCAF17, ZRANB2, ZNF22, CDCA7L, SESN3, PIGT, ZBTB43, RBM41, TMEM97, RDX, IARS1, RPIA, SNX10, OLA1, CCDC137, WDFY1, LAT, IER3, ESF1, SOAT1, VPS45, SLC1A5, IFNGR2, CTNNA1, ATPAF1, PTGER2, TNRC6C, SELL, FBXL14, TMEM64, IDS, LRRN3, PHF13, LSM6, CTBS, RAB5C, SLF2, LACTB2, ZFP36L2, BRD1, EIF2AK4, PRR14, RTP4, ARAP2, SRM, CXCR4, CSTF2T, RASGRP2, ENO2, PARP14, DNAJC15, PPP1R18, MLF1, SLC7A6, FAM234A, TMEM218, GPKOW, SLC35B3, NEMP1, RTKN2, EPN1, NR4A2, WDR41, PUS7, AXIN2, LIMD2, UBXN1, NCOA7, ZNF480, FLYWCH1, PTGER4, TCEAL4, TMEM126A, ICAM3, PRKCSH, ELOB, MAP4K2, PBXIP1, AMPD2, SENP2, TUBB2A, PLP2, ANXA1, NIT2, STRADB, LTBP3, PIP4P2, SFXN1, MAF1, DMAC2L, TNFSF10, SAMD4B, ARHGEF6, ACAT2, CYBA, NINJ1, ZFYVE1, RIPK2, RASSF3, RABAC1, TMEM128, ANAPC4, ZHX2, ATP5F1D, PLEKHO1, POMT1, TRABD, MAP3K11, ITGB3BP, TUBA1A, ATE1, CHD4, SKAP2, IFNG, UBXN6, HPS6, ZNG1B, NDUFAF2, MED16, SLC16A7, THAP1, NOP53, RPF2, CSTB, LSM8, ARFGAP1, UNC119B, RCBTB2, IRF2BP2, PCYOX1L, PYGO2, RIPOR1, CBR3, THAP6, PIH1D1, NBL1, CD82, EMP1, ITPRIPL1, E4F1, DPH1, EEF1AKMT2, ADA, PLK3, WIPI2, EHD4, POC1B, KCTD21, SLC33A1, TSPAN14, NPTN, MRTFA, RASSF1, RAB4B, ITPKB, LSM2, RFLNB, EEF1E1, ATG14, NDUFAF1, MKNK2, ZNF580, SPTBN1, PLCB2, MNT, RNH1, DPP7, GNB2, MED25, TMC8, TMEM116, CTLA4, WDR77, SH3BP5L, DUSP1, F11R, GNL1, TCP11L2, NUDT19, SOCS2, PPAT, GPATCH3, DCTN3, TRIM44, VPS36, HINFP, RUNX3, ZNF429, LRATD2, HPRT1, SNRPB, NDFIP2, SLC25A6, SHQ1, POLR2A, DPH3, SMPD4, EIF4G3, ZFP36, CTSB, SASH3, IMP4, GATAD1, MAGED2, TGIF2, ACAP1, ITGB2, RWDD2B, AHNAK, EMD, DENND1C, IFIT2, SLC52A2, MOSPD2, NABP2, CPSF2, TBC1D22B, EIF3G, RGS1, NBN, PPP4C, ABCF3, ITGA5, CDK6, MRPL1, COX5A, RBM38, CDC16, GADD45GIP1, FBXO22, ZNF561, SMURF1, ABHD10, TMEM126B, GBP6, AQP3, TUT7, JAML, WDR3, ZNF544, SORBS3, CCDC88B, TBCE, SURF2, MTPAP, SIK3, THOC7, RAB10, KLF6, ZFAND2A, GOT2, ASNS, POT1, RFX2, RECQL, NRDC, MAP4, CTDSP1, EMP3, QDPR, MICU1, RSAD2, ETNK1, GFOD2, TRMT5, BST2, PPA1, STX7, MYO1G, WNT10A, SDAD1, MINK1, RHOT2, SBF1, PFKFB3, BCL2, DEF6, UGP2, SMURF2, HSD17B7, AXIN1, VPS4A, ADAM8, GPN1, RPS19BP1, JUN, IDO1, SDHC, GNA15, ABTB3, MYC, P4HTM, CD96, CLK3, SLC25A12, CSTF3, NDE1, RNF166, PI4KB, GZMM, ZNF280D, TCEA1, ZAP70, E2F3, PTPN9, CTDP1, SLC25A4, DENND3, STRN4, SNX29, SPNS1, YWHAB, ZGPAT, PBX4, RPS6KB2, DNAJB1, CCDC91, RGS19, POLG, KLF3, GTF2H3, BAP1, PIGU, AKAP11, ARHGDIA, CHD1L, ZNF276, FAM89B, PUS7L, TMX1, ICE2, PARN, UCP2, BCL3, TP53BP2, SKIC8, MGRN1, PEPD, GAR1, M6PR, LZTFL1, TMEM216, RAPGEF1, LONP1, BRD9, SQSTM1, CFDP1, EDC4, ALDH18A1, VPS37B, CTSW, SPIDR, SLC35A1, PRRC2B, SLC10A3, ATAD3B, DPP4, TIMM9, DEDD2, PARP11, TAF9, PHF14, INPP5K, COPE, ARMC10, GK, ATRX, CIAO2A, DBI, GTF3C1, NDUFB6, AP1M1, JOSD1, MLXIP, PLSCR1, FOSB, SBNO2, XKR8, LMO7, SLAMF7, LENG8, AK2, FTO, STARD4, DDIT4, RARA, B3GAT3, TSLIG3A, ZNF559, WDR73, CHIC1, FAM78A, ENOSF1, NMI, RRP12, PRIMPOL, CETN3, TRIB3, ZNF518A, TRMT13, PFKL, ST6GALNAC6, TMEM168, PIGY, SFT2D1, MBLAC2, HTATIP2, ULK1, GCA, GTF3C3, SART1, INPP5F, ZYX, MAP3K2, PSMB10, THEMIS, ALG8, DNAJB12, CARD8, PLPP1, CKS2, ANKRD54, CYP51A1, SLC43A3, GPHN, ALDH3A2, EZR, NUDCD2, LYPLA1, GTF3C5, IER3IP1, GRAMD1A, STK11, DOCK9, ATP2A3, ABHD17A, PDZD11, UTP3, MAPKAPK2, MAPK8IP3, SLC37A3, CIC, GRAP, SMC6, ABCG1, SP110, SF3A2, RMND5B, PREP, UCHL5, FAM171A1, LYST, CA5B, RPS6KC1, FCHSD1, HIPK1, NUMB, ARMC7, HIBADH, MAPRE2, RAP1A, ARL8A, ZNF558, VAT1, STAT2, ANTXR2, PTPN23, COMMD10, FUNDC1, ELF4, AKT2, RHOG, TESK1, ANAPC13, FRMD8, GBE1, RB1, ZER1, CANX, ZBTB7A, MTHFD1L, XAB2, PPP1R12C, UBE2O, GTF3C4, PRDM1, IER2, MDFIC, EIF2B4, MIX23, ARFIP1, DDX51, SLC25A40, MIB1, TJAP1, IL27RA, ZNF75D, IMPACT, NAMPT, PHKB, RNF216, TUBGCP6, AP1AR, OSBPL7, RBBP8, ARHGEF7, KLHL36, B2M, SCP2, ZNF441, SIRT2, CARD11, ERH, TTC27, LMF2, PFDN4, GSK3A, MYO9B, AAMP, CHMP1A, UBE2L6, TSPYL2, ETS2, ZNF322, PLEKHA2, CST7, MIDN, EBNA1BP2, LRRFIP1, SNUPN, BCL7B, EMC3, ACADM, TCIRG1, HSDL2, TRPS1, FLT3LG, USP3, ZNF816, TGIF1, CXCL10, CDK16, ABTB1, TRIM5, LANCL1, BCL2A1, TRA2B, TP53I13, PRIM1, MANEA, RNF40, IPO11, UTP14A, TUSC2, MOGS, EMC2, FAM89A, GCHFR, TBC1D10A, IL21R, RFX1, CCT5, TCF12, HCST, FAAH2, SYTL1, CORO7, ATF1, TRERF1, TOM1, POP5, BAD, TMEM192, NABP1, EXOC2, KDM2A, PTER, BCR, ATP6V0B, TFE3, ZDHHC2, MTHFD1, TIA1, TBK1, CASP7, MTCH1, ZC3H12A, RRS1, COQ10A, IRF4, ATM, NFKB1, NELFA, PSMG1, PGAP6, TRAPPC8, RNF146, PPP1R15A, IFIT5, AKAP8L, DERA, ADAM10
Column: supp_gkr444_Table_S1_Activation_specific_genesets.xlsx-CD4_Th_act_vs_rest-Symbol
Caption: Supplementary Data

Genes (1962): MAP2K2, PPP1R10, IL13, ATG9A, ITM2B, MAGOHB, NETO2, EIF4E, DPH6, SGSM3, ZFP36, DGKE, DHCR24, AKAP17A, RRS1, GPR15, APOL2, FOXO3, ICAM1, SHMT2, PSMA3, BRD9, OGDH, DCLRE1A, RNF166, ANTXR2, NUP43, RIDA, P2RY8, PUS3, TMEM64, TLE3, RAP1GDS1, ULK1, TNRC6A, RXYLT1, GPRIN3, ANKZF1, TES, ME2, ZNF276, USP20, SLC9B2, PNPO, MAP4K4, SGTA, FKBP4, DCAF13, MICU1, AMD1, SH2D1A, TNFRSF9, PDCD4, MRPS35, TRABD, IL18R1, LY75, TBC1D25, AKR1A1, ZFR, EVI2B, ODC1, ITGA4, YWHAG, ARID3B, HSPA9, AP1AR, GTF3C5, PTER, CTDSP1, MAPRE2, PTPN4, TSEN15, SPTBN1, PSPH, PNMA1, PASK, ATP13A1, TRIAP1, MRPL57, AP1M1, RABGGTB, ZRANB2, CCL20, TAGAP, PSME2, LIMS1, RTCA, GOLGA8B, MEF2D, ZNF75D, PLSCR1, NSMCE4A, SLC19A2, GMIP, TGFBR3, PTP4A3, SHQ1, FCER1A, AHNAK, SIK3, POLR2H, CEP68, MDH1, CDKN1B, SF3B6, GLG1, PUM3, MCM6, GTPBP4, RARA, PSEN1, ARRDC2, CITED2, CLIP1, RORA, GCSAM, PITRM1, CNPY3, B3GALT2, EMP1, SELPLG, PIGF, ALDH18A1, DEDD2, MPP7, ZDHHC7, HMGN1, METTL5, TAF4B, SLC41A2, PPP1R3D, RCAN3, AXIN1, HMGCS1, PDE6D, XAB2, CENPT, SART1, PCSK7, ARHGEF1, NDUFB3, MAGEH1, HELZ, MXI1, RSRC1, ID2, ACAT1, POLD2, ETNK1, BLTP1, RPLP1, GALT, TOP1, PDIA6, EIF4G3, ZBTB4, IL16, FHIP2B, ATG14, ATP5MC3, VPS39, PSMB1, BRIX1, DPYSL2, GPN3, COQ10A, SCP2, CTNNA1, PIK3R1, PXN, CLNS1A, CD244, TMX2, OSBPL8, FAM8A1, CRELD2, SLC4A5, AKAP13, CXXC1, IDS, BCAT1, GRAMD1A, CLEC2B, RPL10L, JUND, LDHA, ERO1B, NUP188, HNRNPF, MPHOSPH6, KLRB1, CLSTN1, ATG13, DGCR2, NR4A3, IL2RA, POLR2A, NSDHL, EIF2S1, TCIRG1, AMFR, PIK3CG, ESF1, ZFP36L2, PHF21A, PSMD12, ATP2B1, SMAD5, ARHGAP1, ARRDC1, EBNA1BP2, FNBP4, TNIP3, PRORP, SYTL2, P2RX7, MRPL19, TSC22D3, KDM3A, PRKD2, RMDN1, IMPDH2, ACTL6A, MAN2C1, UTP3, SSRP1, CHD6, BIRC2, ING4, ANXA1, ABCF2, MTPAP, ACLY, GRAP, MAGOH, FLT3LG, MECP2, LMF2, TCP1, UBE2V2, NUP93, GPR171, CIB1, RGS1, PFDN2, PURB, ARHGDIB, CAMKK2, HK2, WBP4, SDC4, CDK16, MRPL39, SNX11, AIMP2, YJU2B, NOC3L, PDCL3, STMN3, CCR2, SRM, CCT8, MBNL2, LRCH4, SLC6A6, DDIT4, LPCAT4, PPIH, POFUT1, HOXB2, PIK3IP1, DNAJC11, METTL1, IARS1, SLC12A7, CHMP7, STRN4, PARP8, ZHX2, GTPBP1, LYPLAL1, SIAH2, FLVCR2, PSME1, SAMD9L, SFXN4, DALRD3, STING1, ELF4, DTD1, TBCA, UBE2O, STAMBPL1, ZCCHC14, GGCT, OTUD6B, RPS15, SFT2D1, IL10RA, FAM117A, EZR, ANP32E, NAA16, CCDC28A, CYTH4, CRY1, HSPA5, TIPIN, MARCKSL1, KLF9, CXCR3, KRR1, SIVA1, RPS6KC1, MRPS28, LEMD2, SLCO3A1, FCHSD2, DHRS3, TBCK, CCDC86, CD55, IFT25, ANP32A, GLIPR1, SAMD4B, CTPS1, FAM89A, HPSE, AK2, MZT2B, EML4, PRKD3, ZBTB43, CSGALNACT1, ACD, ACTG1, LAP3, SFI1, RFX2, HSPA4, GIMAP2, POLB, RAP2B, RFC3, LRRC8B, RAD51C, SET, ATP6V0C, ZDHHC20, PMAIP1, KIF5C, ATPAF1, TMEM106B, GPD2, ALG14, MTERF2, CENPV, PMS1, NAXE, SACS, GTF2H5, TAGLN2, NBL1, TRMT5, CAMK2D, GOT1, EED, GLRX2, SUN2, MAP3K3, STK10, FURIN, NARS2, MSL3, SSBP1, CCR3, CD226, QDPR, MAZ, MOB1B, AP1G2, IL27RA, TMEM63A, GNPNAT1, SLC35H1, CDK6, MAP3K1, PFKP, BCL11B, EGR1, TAP2, CHORDC1, WDFY1, ERI3, ZGPAT, BZW2, TMEM184B, RBM38, NBN, RALGDS, TCF7, TESK1, HSPH1, CCDC69, EHMT2, RASGRP2, LMNA, DOP1A, NOLC1, IFI35, CLK3, TMEM208, RICTOR, COX7B, TUBA1C, DCPS, ZNF581, TNKS, ZNF706, SLC25A32, PGD, EBP, PEX12, HERC3, INSIG1, IL11RA, RAN, OLA1, MRPS7, YES1, ALG8, POLR1F, TMC8, MTCH2, TANGO6, NELL2, KIZ, RNASET2, RUVBL2, STK40, TSPO, TUBGCP6, SNRPF, FAM114A2, WDR41, CNN3, CCND2, RPL8, RDH10, CHM, ACAP1, MINDY2, GOLGB1, HADH, UNC13D, MIA2, GRK2, SNRNP70, IL17RA, NXT2, TIPARP, SOCS3, FH, CCNL2, KLHDC3, PHAX, CD37, GHITM, LAPTM5, PPM1A, MARF1, G3BP1, EIF4EBP1, PINK1, LSM2, MS4A2, WDR13, IER3, TMC6, GSTK1, TRUB1, HPCAL1, PIGK, TFB1M, MTMR4, UTP4, LARS1, TSPAN31, KDM6B, ZNG1A, GTF3C1, ULBP1, FXR2, KLHL21, GUF1, NHERF1, ARL5A, THOC7, RNF113A, LRRC42, LACTB2, LPAR2, PLAGL2, AAGAB, PTBP2, HIF1A, GTF2H2C_2, FBXL14, ZDHHC16, BAZ2A, CTDP1, PRMT5, RPUSD3, POLE4, NUP37, DNAJB1, OASL, BRWD1, MINK1, ARHGEF12, INO80B, CRYZ, SUB1, TNFRSF1A, ATIC, UTP15, ARHGAP31, CD69, FUS, PBXIP1, TRIM52, INPP4B, MRPS15, POLRMT, B2M, PI4KB, S100A4, FBXO3, RIOX2, HEATR1, PAICS, GRK5, VAT1, AMPD3, DESI1, CD3G, PHKB, CXCL10, APOO, PKN1, TMEM222, EPRS1, GBP6, LUC7L, TFAM, AGA, UNC119, NUFIP1, SNF8, SAP130, NFE2L3, CDK2, ZYX, VPS36, LYAR, IFNG, ZNF211, PPP2R3C, ZNG1B, WDR70, NDUFS4, VAMP1, UBXN6, NUDT16L1, MAP7D3, HINFP, COMMD10, SLC45A3, PLEC, PUS7, RELB, BYSL, TOM1, BIN3, CYTH2, BCS1L, KBTBD8, CLK4, KLF6, BBS2, GOT2, ADK, TXNRD1, PLSCR3, PYGO2, MRPL47, E2F5, MADD, LYRM4, CYB5R3, FBXO4, NOP58, AQP3, SLC17A5, SLC35B4, PSAT1, NUDT19, GARRE1, NR1D1, DUSP2, CARM1, RNF213, LSM5, EDC4, HDAC5, SRXN1, ALDH3A2, NOP16, LRP8, IDI1, PAQR8, VPS37B, GABARAPL1, TSLIG3A, NUMA1, SHISA5, LY9, PRRC2B, EIF2B2, DARS2, PCYOX1, ENTPD1, MED13L, HDC, CYTH1, LETMD1, HSD17B10, TMEM164, TYMP, TSPYL2, DCP1B, POU2F2, BASP1, DPP4, PIAS1, ACTB, ZKSCAN8, TXNIP, CD247, ERN1, NOP14, MRPL12, GIMAP4, LENG8, CTLA4, ZNF22, BOLA3, CNPY2, UTP14A, WBP2, IRAG2, BHLHE40, TMEM135, PRMT2, THAP4, SMAD3, CXCR4, COX7A2, NUCLEOLIN, STOML2, CYTH3, TRA2B, SSX2IP, PSMC1, CHD2, MINPP1, LSM3, RIPK2, TIMM10, NIP7, TGS1, C1QBP, PLXNC1, SEC61G, DOK1, UCHL3, TCF25, SUN1, LFNG, ERP27, AARS1, SGPP2, COX6C, LZTFL1, VAMP5, XRCC5, HIVEP2, SOD1, EPB41, VARS1, BACH1, SLC43A3, HIGD1A, TP53INP1, MICB, HEG1, SLC7A5, SRBD1, HERPUD2, CCNG2, TBC1D2B, MTX2, MAP3K2, HUWE1, SCFD2, UQCRQ, ARAP1, SUSD3, PLPP1, MED15, MRPL51, IDH3A, NOSIP, FAM193B, CCL22, ACSS1, YIF1A, RHOT2, NISCH, SKIC8, PRKCA, ZBTB25, JAZF1, LAT, HDAC2, ABHD4, ABHD17A, SSBP2, REL, DCTPP1, PIK3R5, NAA15, MAP2K7, RGS18, LDAF1, ZDHHC21, KLF3, HGS, IFNGR2, DNAJC19, ADAM8, ZNF792, MRPL48, RNF216, BCL9L, EEIG2, ICAM3, ABCC4, MRPL50, UCP2, EIF2AK4, SRSF3, HDHD5, HNRNPDL, CISH, EXOC2, HSD17B11, SLC25A43, GBP5, TIMP1, TAF6, NDE1, NDUFAF1, CPQ, CYP51A1, EMG1, TRIM44, CNIH2, GPSM3, EIF4A1, HSP90AB1, YRDC, CTCFL, SRRM2, MRPL3, OTULINL, CLK1, ZBTB18, TPMT, TFDP2, MAU2, FCMR, NDUFAF2, PPME1, RPL26L1, CAMK2G, SMURF2, HIPK1, ZFAND2B, SIRPG, SPTAN1, TSPAN14, SH2D2A, MAPKAPK3, ITGB7, SLC9A6, CCT2, GTF2F1, ARRB2, SLC16A1, CD52, DUSP1, EZH1, ADPRS, SRP19, LRATD2, ESYT2, RHBDD1, CD44, ORAI2, LIME1, CD6, MAK16, LYSMD2, PSMA7, GALNT7, SIRT7, NCAPH2, BSDC1, SASH3, CD82, TCF12, SNX25, SQLE, MCM7, PIGY, TGFB1, XAF1, FAM107B, GTF2F2, LDLR, WDR45, RGS16, TSPAN2, LAYN, TARS1, RPL18A, SORL1, CD274, GSTP1, LAX1, ETFA, UEVLD, DENND10, ITPRIPL1, SLC25A33, PSMA4, FLNA, LTBP3, ETS1, HERPUD1, TMX4, SRPRB, MXD4, GZMB, PTS, ATP6V0D1, ATP5PF, RB1CC1, NFYB, DNAJC10, EEF1D, MGRN1, KDM2A, UCK2, PRPS2, PA2G4, LIPA, WEE1, PSMD1, HLA-DQA1, CEP295, LTV1, MFHAS1, NRROS, FAM53B, TBC1D10A, INTS12, NR1D2, UBE2D1, LDB1, MRTO4, RASSF3, CERS5, SAFB2, BCR, ENPP3, RWDD2B, LCP1, CTSW, RNF220, PNPT1, SLC25A12, TBC1D10B, NAA60, RBSN, SLC10A7, FBXO22, CYBA, MRTFA, SSH2, CNOT6L, ODF2L, NABP2, PATZ1, ZNF395, PIN1, CREM, SLC7A6, CHMP1A, MTHFD1L, FBLN7, PMM2, KLHL7, MRPL21, BRD3, ARMC10, EMC2, CBX7, LYN, MBD6, ZNRF2, FXYD5, ZBED2, CCP110, TRIM23, HAX1, R3HDM1, RIN3, XPC, ASNS, SQSTM1, SNN, TGDS, SMPD4, RHBDD2, MGAT4B, MID1IP1, B3GAT3, UBL5, ADO, NR2C1, ARHGAP4, DENND6A, PTTG1IP, CRLS1, EEF1E1, HSD17B12, EFHD2, CHAC1, SRSF7, DNAJB11, JOSD1, PLP2, PPAN, RORC, SMPD1, NR4A1, XPOT, PDCD11, RPL22L1, DPH2, CKS2, WNT10A, HERC1, TUBA1B, ZNF266, ATPSCKMT, SPIDR, GTF3C6, ABCE1, UMPS, SLC1A5, GSE1, CTSD, NKTR, PLCL2, DDHD1, IL10, ADCK2, AHRR, AUH, TBX21, ITGA5, PERP, RASAL3, PIGP, YIPF3, GIMAP7, CCDC93, HIBCH, KCTD2, ZNF44, PLEKHA1, LRPAP1, CENPL, MTHFD1, SATB1, LSP1, ERGIC3, LAMTOR5, OXCT1, STT3A, ANXA4, SLC10A3, GSK3A, MAN2B1, SLC3A2, NOL7, UBQLN4, STK17A, TM2D3, ARFIP1, ENO2, RNF38, FARSB, ECI1, UBE2L6, RFX3, EVL, PSMB10, TAF1C, NARS1, POLR3K, MGAT4A, TUBB2A, NDUFA1, UBA7, DYRK1B, PI4KA, NUDT2, CDR2, TPRG1L, JMJD1C, SEPTIN9, SEMA4C, ELP4, TCP11L2, PARP14, PRDX3, VIM, TECR, TNIP1, JADE2, MAPKAPK2, INPP5K, FTO, POLR2K, PRDX1, KCNA3, CHCHD4, WDR48, PGM2, SLC12A6, NDRG1, HDDC2, H1-2, TYW3, LYZ, NCOA7, ERGIC1, AKNA, AGL, RETSAT, SLC43A1, PGM2L1, HYCC2, SPINT2, PRDX2, MKNK2, CD83, USF1, RNFT1, RMND5B, ITM2A, TOGARAM1, MTIF2, IFIT3, SDAD1, DDX10, TCN1, RFXAP, FRMD4B, DPP7, EGLN2, GTF2A2, CRIP2, CDKAL1, NUDCD1, ISOC1, ETF1, ARL4C, ATXN10, PDP1, ALOX5AP, MAPRE3, DNAJC5, ATP5MC1, SKIL, FNDC3B, SEH1L, SIRAL2, CTSB, IFFO1, PARP9, NPTN, IP6K1, EXOSC8, LRP10, SRCAP, NDUFB2, GIMAP6, RAB35, STIP1, FANCL, CXCL9, DNPEP, GIMAP8, MMD, ZZEF1, EDEM3, HSD17B7, MGAT1, KLHL24, BNIP3L, CNN2, BCL2, PSMA6, NABP1, FARS2, DNAJA2, MICAL1, MAT2A, GNB5, THUMPD2, FAM76A, NAB1, POLA1, CCAR2, WDR12, SEC11C, LIN37, TMUB2, CHAC2, PTGER4, IL12RB2, LRRC8D, PTGDR2, STARD3, ID3, MTCH1, DKC1, LEPROTL1, MAP4, NLRP1, CARS2, RIPOR2, MAPKAP1, MAP3K8, PPAT, HNRNPUL1, MRPS23, PGAP6, NSUN4, UBE2F, ZBTB32, POMT1, SPNS1, HPRT1, ZBTB7A, GNL3, URB2, EMP3, PHF13, GTF2H2, HSD17B4, LRRC32, FAM110A, PPP1R15A, RNF24, TOMM6, DENND1C, YARS1, LSM6, PLK3, TUSC2, NAMPT, BST2, TOB1, ENOSF1, CHCHD3, COG1, CAST, ABCG1, PLEKHO1, GRPEL1, TNFRSF25, S100A11, LIMD2, AMPD2, TRIB3, IRF4, RASSF1, RPIA, TP53, TTC27, NOP53, MRRF, PSMA2, DDX21, MAN1A1, FDPS, POLR3H, CMTM7, ABTB1, FRAT2, ADD3, PSMA1, GIMAP1, LIMK2, PDCD5, SPG7, SOCS1, WDR77, IFRD2, PSMD11, MS4A3, TMBIM1, RAD50, SNX10, SIRT2, UTRN, BTG1, FBXW5, PYCR1, MAPK6, ZBTB17, HBP1, NDUFB8, B4GALT1, ANP32B, LAMP3, SLC38A5, CCDC6, RBBP8, MYBL1, CD84, PKN2, NUBP2, TMEM115, RRP9, IPO11, CORO7, AHSA1, ACSL5, WDR7, PRMT6, RNF149, ABLIM1, RPS19, MBIP, EIF2S2, SNUPN, RPL18, WDFY2, UBXN1, INTS7, RAB32, CISD1, CCPG1, PHF6, BMAL1, WARS1, PPA1, CENPB, RRP15, HRAS, TGFBR2, IL6R, CEP78, PDSS1, NDFIP2, GNB2, GPR180, SLC5A6, PYCR2, CASK, MACO1, ARMC7, SLC7A1, PANK4, MRPL15, ERICH1, TMEM192, EDEM1, ADAM19, BAG2, DCTN3, CNNM3, IDE, SESN1, PTOV1, CSNK1G2, SEC23B, RANBP3, TOMM40, DUSP4, AGER, PIGW, CEBPG, IL15RA, MRPL35, TRIM25, PSTPIP1, LIN7C, NPM3, RSL24D1, PRMT1, FGD3, GDPD5, RBM33, SNX5, KLRG1, TTC9, CMC1, RARG, MAP4K2, SESN2, SSR2, STX10, CSF1, IL7R, GLCCI1, SERINC5, UBA5, GLRX3, PSMB3, GAR1, TAF9, SLC30A1, TRAF4, COA4, IL24, TPRKB, LSR, EBPL, CDK4, ORAI1, SDHAF3, ARL1, PLEKHJ1, TOMM40L, AHCYL1, COX5A, PLCD1, DBNL, KGD4, NLN, RPL28, MYC, BICDL1, PRKCSH, MAF1, NOM1, DAD1, F11R, MCM2, ZER1, PPA2, NOL10, PLEKHA2, SOS2, ATP6V0E1, RPS10, HECA, CLC, MED25, ARAF, ATG16L1, GOLGA2, ERH, EPHA4, RGS14, APBB1IP, CCDC126, SLC39A8, COXFA4, SLC35F2, MIX23, SIT1, PIK3CA, TOLLIP, FRMD8, ATXN7, DPH7, S100PBP, TMEM126A, SMS, TIMM8A, BCL2A1, HERC4, ENOX2, TLE4, UXS1, TRNT1, RIPOR1, IRF3, GLA, STAU2, GTF2H3, CETN3, CCDC97, PIAS3, TRIM39, HCAR1, IL32, MYSM1, PLIN2, PCIF1, JAM3, ITGB3BP, SLFN11, AKAP8L, NHP2, ZC3H12A, NCOA3, MRM2, DBI, KLF11, FASTKD2, PTGR3, RABAC1, HSPD1, TOMM70, SYVN1, MTSS1, ZEB1, NRDC, CTH, RXRB, EEF2, RNASEL, MAGED1, CHD1L, IL22, SCAMP1, GAB3, MRPS33, FBXO34, CYP1B1, HNRNPAB, RASA3, USP46, USF2, SIGIRR, MLH1, DAGLB, POFUT2, GIMAP5, MARS2, GART, THAP7, MTHFD2, METTL4, F5, PDCD2L, KPNB1, BTLA, SKAP2, ZNF346, PRDM1, CTDSP2, UBXN8, MBP, SRI, WDR43, PTPRCAP, ARHGAP45, FLI1, SLAMF6, LMBR1L, MYADM, PTGER2, RETREG3, ABTB3, WDR3, KIN, ANKRD28, TMEM71, ATF3, N4BP1, ZFYVE27, AKAP12, SYTL1, UPP1, VAV3, CLPTM1, C1GALT1C1, ELOF1, HSPA8, LRRC8A, DYM, GPRASP1, CDK2AP1, TNFSF11, GAB2, TXNL1, CD300A, INTS9, RAB31, ACTR3, EHD1, MAGED2, TNRC6B, ACAT2, GCH1, STARD4, NDUFAF4, RHOF, TRAP1, DNAJA1, SORD, CBFB, EIF1AX, KCTD21, PCM1, FERMT2, XPO1, EHBP1, NR3C1, YPEL5, PER1, SGSH, CSTF2T, BET1L, TNRC6C, AGO4, LDLRAP1, FBXO42, PSMB2, SH3BP5L, SLC44A2, IFT20, LIG4, RNF125, GSPT2, CRY2, HAGH, ENOPH1, ADCY7, VDAC1, ZNF875, MRPL13, PRDM8, GRAMD2B, ATF1, CDC25B, ITGB1, MTMR2, RCN1, PRKAB2, IQSEC1, CCR8, DNM2, HNRNPD, ZNF544, PARP12, ABCC1, POMP, NADSYN1, ADA, TACC3, KBTBD6, TXK, RNF40, SPSB3, TRIB1, INPPL1, SGSM2, S100A10, ICOS, MRPS16, ZFYVE1, BLM, BATF, SNRPB2, TFB2M, PPP1R12C, MSH5, SCARB2, BATF3, LYPLA1, NELFB, ARHGAP12, DEF6, NUP214, KIF21A, PPM1M, TAF1A, CLIC4, PNRC1, PLCG1, CALCOCO1, PRKACB, UCK1, SRFBP1, SERBP1, BTN2A1, SETD1B, MRPL16, ELAPOR2, PARK7, ECHDC1, ATOSA, HNRNPA3, ACBD6, KLF2, ZNF335, MRPS31, CD27, KRT10, IKZF2, MTMR3, CASP8, CDKN2D, CARS1, TMEM38B, CDKN1A, RNF144A, FYB1, TPPP, MYH9, CERK, LRRC37B, TTC7A, MRPL17, SRSF1, NBPF14, FKBP8, VEGFA, DHCR7, ZAP70, FAM162A, TNFRSF18, SCD, TIMM9, ANAPC10, TP53I13, DCTD, FCHSD1, BIN1, BRD1, CCT3, CLN3, UTP6, CDC42SE1, VBP1, TXN, CCT6A, CCT5, TEX264, KARS1, TBC1D10C, EEIG1, RALB, ST6GALNAC6, CDK7, MRPL11, ANKRA2, MEN1, SBF1, DCAF15, STAM2, TNFSF10, DCXR, CD81, ASB6, SFXN3, TUBE1, YPEL3, TWSG1, CD5, GFM1, COQ8A, TBCC, SLC37A3, LXN, TLE5, ATG4B, PFKFB3, CCT7, RPRD2, PSMA5, TRAT1, MAP7D1, S1PR4, HEATR5B, DUSP5, PLEKHM2, VPS45, FMNL1, SFXN1, MRPL58, GTF3C3, LPAR6, MAD2L1, GPR132, FAM78A, SLFN5, STRIP1, MARK2, PPP6R1, GIGYF1, PHF14, OSTM1, SPOCK2, PITPNC1, RBM45, FZR1, DARS1, RAB10, SLC5A3, PIGU, CCDC91, CANX, CCT4, PMEPA1, E4F1, LRPPRC, NEMP1, HMGCR, HSP90AA1, METTL8, PLCB2, ANKRD13D, KMT2A, TFRC, MLEC, TSR1, UCHL5, EGR2, IFNAR2, HOMER1, LTA4H, RRP1B, STX5, PCK2, STAT1, RPF2, PAK1IP1, DDI2, PARP15, PIP4P1, MCOLN2, HDHD2, ENO1, PHF12, RNF19B, SLC38A9, MRPL24, DYNC1H1, MYLIP, COX6A1, NDUFB6, PACS1, AGPAT5, ASCC3, RIOK1, VDR, FAM120A, FAM174A, POP5, QTRT2, DNAJC15, ECHS1, GPT2, CD80, MSMO1, PHRF1, UBA2, PRMT3, HPCAL4, AVEN, CDC14A, RNF44, MNAT1, CA5B, YBX3, PBX4, JAKMIP1, TTC9C, UNC119B, ERCC5, TIPE2, SNRK, ARHGAP9, DGKA, CARD11, CST7, POR, QTMAN, MRPL1, PHC2, GAK, MBTD1, MSH3, SARAF, FDFT1, DUSP6, TMBIM4, NIT2, ZNF485, IFFO2, ARHGAP30, GBE1, TRIM69, BAD, BRAF, GK, DYRK2, PSMD7, VPS11, U2SURP, MYO9B, APBB1, NAT10, FBXO32, RPL13, LGALS1, P2RY10, GPATCH4, POLR1B, EVI2A, MIDN, ITPKB, TRIB2, IL1R2, RANBP1, XPO5, SGTB, BCL2L1, SGK1, HSP90B1, CRBN, FHOD1, EGR3, EIF2B3, WIPI2, WDR55, IPO5, RELA, OSBPL2, TGIF1, PTPMT1, TMUB1, VPS41, IL17F, KLF12, AGPAT4, CNPY4, GRAP2, SERINC1, EXOSC9, RBL2, TMEM97, ZNF614, ZNHIT6, KIF22, PDAP1, CRTC2, NLRC3, RGS2, RSU1, METTL2B, TNKS2, PLPBP, KDM5C, FLOT1, SMAD7, NFIL3, SF3A2, DYNC1I2, SLC39A14, PNO1, IL1R1, AHCY, TFDP1, WDR37, CRIP1, TCEA1, ST6GALNAC1, NDUFAB1, DHX33, CPA3, NFKBIA, KAT6A, LMNB1, ABHD14B, SOCS2, TCTN3, LIMA1, ZNF592, PPP3CA, RDX, CKAP2, APPL2, RCL1, SH2D3C, MYO1F, DCUN1D5, TRIM8, ZNF831, SND1, SKI, UBR4, TMEM43, NFKBID, TAF4, LARP4, C3AR1, SMURF1, ITGB2, BTBD2, PLEKHF1, COQ2, USP3, CRTAP, SEC22C, SLC25A39, RNPEPL1, PSMD14, GBP2, STK38, TJAP1, ARHGAP10, PIP4K2A, ZC3H12D, PPIL1, NIFK, CWC27, STRBP, TNFRSF4, ATP2B4, SGK3, DSE, RUVBL1, ATP2A3, CCR7, SAP30, YPEL2
Column: supp_gkr444_Table_S1_Activation_specific_genesets.xlsx-TREG_act_vs_rest-Symbol
Caption: Supplementary Data

Paper: PMC3185410 (part 1 of 2)
